Paper: PMC10923904
Gene lists read by software from the paper's tables and supplementary files (Rummagene). Names were converted to human gene symbols, whatever the organism studied; row order is not kept.

Column: 41598_2024_Article_56258.nxml-Table_3-Gene
Genes (14): A2M, ADAMTS20, CAT, CCL2, EPHA4, FCAMR, FKBP5, IRAK3, KCNT2, MAP3K4, NDUFS5, RXFP1, SOD3, TLR2
